Source: Rummagene, which extracts columns of genes from supplementary tables. Genes are given as human symbols even where the study used another organism, and not in the table's order.

Genes (10): ATP5PF, F10, F11, F12, F2, F3, F5, F7, F8, F9
Column: 41598_2024_Article_56926.nxml-Table_4-Assigned_code

Paper: PMC11282066
